Gene lists read by software from the paper's tables and supplementary files (Rummagene). Names were converted to human gene symbols, whatever the organism studied; row order is not kept.

Genes (5): ZNF707 ZNF417 ZNF789 ZNF486 ZNF506
Column: pnas.2119415119.sd05.xlsx-Sheet1-hZNF

Genes (194): UVRAG CATSPERZ ALOXE3 WNT5A TCF7L2 CDHR3 ARGFX EIF4B RWDD4 CFAP54 PTPRS MTR UQCC1 WDR5 XPO4 L1TD1 SGCD GFRA2 MAP3K4 GMPR ZNF853 PDE9A LOC124902436 ABCD4 PVALB EBF3 TBC1D8 MEIOSIN ZNF875 CNTROB TLL2 MAEA CYP2C9 PDIA4 SCUBE1 ZNF721 RARA SLC34A1 BRAF ADGRE2 SFTPC CCDC192 SLC66A3 MPV17L2 EIF3C SDE2 NPS ITSN2 MB PPFIBP2 ARPC2 PIP4K2A AKR1B15 P2RY6 PTPRT MCTP1 VAX1 CBX4 CEP55 ARHGEF1 KHDRBS3 KIF13A TROAP TTC7A SH3PXD2B UNC5B RUNX1 STRN3 RUSF1 DYNC1I1 RAB12 ADCY5 TRAPPC9 VARS1 CEACAM7 LIN28B CTNND1 LTBP4 UGGT2 ADCY9 CHRNA7 MDM4 GJA8 PKIG ZRANB1 SCAMP5 INO80 PRDM8 ZMIZ2 KCNN2 ALCAM SPPL2B PMVK VWA5B1 TECTA IGF2BP2 DCDC2 KRTDAP TNFSF8 LRRC3B DOCK9 TENM4 NOL6 REV1 TAOK1 ST8SIA4 CRHBP C1orf216 RXRA PACS2 RBFOX3 OMA1 ARFRP1 TM9SF1 CRB2 GNG11 CDH22 TOP1 IL16 ITGA11 WSCD2 ST3GAL3 SCAPER MYZAP CCND3 DIS3L2 FRYL SSR1 SRBD1 CCDC57 AXIN1 NAA15 KPNA6 ZWINT MMP19 STON1-GTF2A1L WTIP DGKG TUBB2B STX12 CAPN2 RNF38 HEATR5B SSBP2 MAFA XKR9 PACSIN2 NELFB MEST TGFBR3 CHFR TMEM254 SLC30A6 SPDYC UNKL PIK3AP1 IL7 ADAM20 IL26 NCOA7 NOS1AP DMBX1 TNK2 KRTAP4-1 TEX51 RFX4 PRDM16 LRRC58 GRAPL PCDH7 TAFA5 NAAA SUCLG1 CHRD BRD4 COL4A2 DENND2A ZPBP2 FLT4 ROS1 PMM1 TRPT1 TPBG UTP6 GUCA1A TMEM132E PCMTD2 SMKR1 LRIG1 PRAMEF11 DGKB XIRP2 CENPH LMX1A
Column: pnas.2119415119.sd04.xlsx-ZNF417_ZNF587_dKO_293T-Unnamed_10

Genes (49): ZNF383 ZNF282 ZNF248 ZNF84 ZNF382 ZNF793 ZNF44 ZNF587 ZNF506 ZNF486 ZNF766 ZNF649 ZNF441 ZNF680 ZNF468 ZNF263 ZNF610 ZNF417 ZNF716 ZNF485 ZNF530 ZNF695 ZNF287 ZNF765 ZFP69B ZNF17 ZNF189 ZNF90 ZNF736 ZNF28 ZNF136 ZNF782 ZNF557 ZNF534 ZNF519 ZNF324 ZNF479 ZIM3 ZNF93 ZNF101 ZNF141 ZNF75D ZNF202 ZNF445 ZFP57 ZNF790 ZNF425 ZNF257 ZNF7
Column: pnas.2119415119.sd02.xlsx-PBS-Phe_ZNFs-peaks

Genes (124): ZNF84 ZNF671 ZNF627 ZNF799 ZNF765 ZNF441 ZNF615 ZNF205 ZNF157 ZNF287 ZNF641 ZNF93 ZNF100 RBAK ZNF649 ZNF485 ZNF528 ZNF225 ZNF337 ZIK1 ZNF730 ZNF479 ZNF28 ZNF263 ZNF547 ZNF534 ZNF264 ZNF90 ZNF891 ZNF274 ZNF273 ZNF681 ZNF300 ZNF124 ZNF101 ZNF284 ZNF669 ZNF675 ZNF614 ZNF222 ZNF445 ZNF567 ZNF530 ZNF789 ZNF616 ZNF707 ZNF565 ZNF283 ZNF496 ZNF141 ZNF674 ZNF793 ZNF736 ZNF75D ZNF133 ZNF30 ZNF33A ZNF189 ZNF19 ZNF331 ZIM3 ZNF571 ZNF17 ZNF197 ZNF879 ZNF506 ZNF605 ZNF558 ZNF823 ZNF429 ZNF776 ZNF557 ZNF550 ZNF440 ZNF808 ZNF786 ZNF333 ZNF44 ZNF433 ZNF26 ZNF317 ZNF266 ZKSCAN2 ZNF519 ZNF81 ZNF570 ZNF695 ZFP57 ZNF460 ZNF257 ZNF2 ZNF780A ZNF169 ZNF85 ZNF487 ZNF480 ZNF182 ZNF10 ZNF684 ZFP69B ZFP14 ZNF282 ZNF778 ZNF382 ZNF680 ZNF468 ZFP69 ZFP90 ZKSCAN5 ZNF626 ZNF701 ZNF766 ZNF431 ZNF267 ZNF136 PRDM9 ZNF425 ZNF7 ZNF343 ZNF549 ZNF248 ZNF564 ZNF716 ZNF846
Column: pnas.2119415119.sd02.xlsx-PBS-Leu1_ZNFs-peaks

Genes (10): ZNF786 ZNF28 ZNF343 ZNF417 ZNF506 ZNF257 ZNF616 ZNF587 ZNF626 ZNF479
Column: pnas.2119415119.sd02.xlsx-PBS-Lys3_ZNFs-peaks

Genes (51): ZNF534 ZNF317 ZNF273 ZNF169 ZNF440 ZNF343 ZNF605 ZNF425 ZNF766 ZNF561 ZNF530 ZNF736 ZNF786 ZNF816 ZNF793 ZNF141 ZNF202 ZNF680 ZNF320 ZNF135 ZNF93 ZNF616 ZNF506 ZNF626 ZNF101 ZNF547 ZNF28 ZFP57 ZNF468 ZNF133 ZNF189 ZNF684 ZNF2 ZFP69B ZNF417 ZNF662 ZNF479 ZNF557 ZNF737 ZNF17 ZNF75D ZNF257 ZNF519 ZKSCAN2 ZNF429 ZNF695 ZNF587 ZNF284 ZNF382 ZNF674 ZNF789
Column: pnas.2119415119.sd02.xlsx-PBS-Lys1_2_ZNFs-peaks

Genes (136): ZNF284 ZNF75D ZNF136 ZNF789 ZNF254 ZNF337 ZNF417 ZNF562 ZKSCAN2 ZNF302 ZNF613 ZFP1 ZNF627 ZNF558 ZNF805 ZNF283 ZNF808 ZNF101 ZNF274 ZNF157 PRDM9 ZNF267 ZNF714 ZNF189 ZNF766 ZNF182 ZNF616 ZFP90 ZNF547 ZNF671 ZNF141 ZNF202 ZNF778 ZNF480 ZNF846 ZNF100 ZNF304 ZNF282 ZNF730 ZNF573 ZNF382 ZNF317 ZNF484 ZNF701 ZNF605 ZNF343 ZNF85 ZNF17 ZNF19 ZNF429 ZNF264 ZNF2 ZNF548 ZNF12 ZNF570 ZNF263 ZNF124 ZNF875 ZKSCAN5 ZNF571 ZNF674 ZIM3 ZNF460 ZNF749 ZNF649 ZNF564 ZNF33B ZNF26 ZNF287 ZNF440 ZNF28 ZNF479 ZNF334 ZNF433 ZNF93 ZNF90 ZNF584 ZNF425 ZNF879 ZNF528 ZNF133 ZNF320 ZNF222 ZNF793 ZNF468 ZNF257 ZNF248 ZNF561 ZNF736 ZNF324 ZNF610 ZNF530 ZNF485 ZFP14 ZNF534 ZNF557 ZNF184 ZNF33A ZNF780A ZNF84 ZNF682 ZNF823 ZNF675 ZNF708 ZNF3 ZNF441 ZNF445 ZNF506 ZNF765 ZNF695 ZNF519 ZNF799 ZNF684 ZNF44 ZNF550 ZFP69B ZNF567 ZNF816 ZNF135 ZNF669 ZNF181 ZNF430 ZNF786 ZNF667 ZNF783 ZNF10 ZNF707 ZNF566 ZNF680 ZNF549 ZNF880 ZIK1 ZNF74 ZNF169 ZNF273 ZFP57
Column: pnas.2119415119.sd02.xlsx-PBS-Leu2_ZNFs-peaks

Genes (41): ZNF101 ZNF7 ZNF202 ZNF257 ZNF141 ZFP69B ZNF433 ZNF417 ZNF782 ZNF425 ZNF263 ZKSCAN5 ZNF75D ZNF429 ZNF2 ZNF485 ZNF468 ZNF17 ZNF44 ZNF716 ZNF189 ZNF133 ZNF519 ZNF383 ZNF695 ZNF557 ZNF445 ZNF479 ZNF790 ZNF680 ZNF587 ZNF282 ZNF486 ZNF793 ZNF90 ZNF780A ZNF534 ZNF480 ZNF28 ZFP57 ZNF441
Column: pnas.2119415119.sd02.xlsx-PBS-His_ZNFs-peaks

Genes (50): ZIM3 ZNF202 ZNF562 ZKSCAN5 ZNF793 ZNF682 ZNF671 ZNF84 ZNF141 ZNF12 ZNF182 ZFP57 ZNF766 ZNF506 ZNF441 ZNF223 ZNF93 ZNF534 ZNF257 ZNF317 ZNF674 ZKSCAN2 ZNF44 ZNF649 ZNF248 RBAK ZNF519 ZNF736 ZNF282 ZNF695 ZNF7 ZNF525 ZNF10 ZNF382 ZNF557 ZNF479 ZNF75D ZNF485 ZNF468 ZFP69B ZNF561 ZNF425 ZNF440 ZNF17 ZNF136 ZNF680 ZNF611 ZNF197 ZNF85 ZNF765
Column: pnas.2119415119.sd02.xlsx-PBS-Ile_ZNFs-peaks

Genes (166): ZNF730 ZNF266 ZNF75D ZNF343 ZNF496 ZNF669 ZNF879 ZNF671 ZNF284 ZNF823 ZNF562 ZNF197 ZNF202 ZNF573 ZNF766 ZNF333 ZNF124 ZFP1 ZNF3 ZNF682 ZNF777 ZNF547 ZNF681 ZNF79 ZNF519 ZNF433 ZKSCAN2 ZNF776 ZNF680 ZNF189 ZNF614 ZNF613 ZNF641 ZNF300 ZNF311 ZNF25 ZNF674 ZNF26 ZFP69B ZNF282 ZNF257 ZNF287 ZNF382 ZNF808 ZNF100 ZNF324 ZNF880 ZNF571 ZNF460 ZNF33A PRDM9 ZNF557 ZNF736 ZNF337 ZFP57 ZNF605 ZNF454 ZNF805 ZNF304 ZNF441 ZNF778 ZFP90 ZNF555 ZNF564 ZNF254 ZNF157 ZNF132 ZNF248 ZIK1 ZNF584 ZNF860 ZNF17 ZNF565 ZNF483 ZNF211 ZNF331 ZNF684 ZNF425 ZNF626 ZNF169 ZNF716 ZNF285 ZNF44 ZNF10 ZNF558 ZKSCAN5 ZIM3 ZNF30 ZNF587 ZNF430 ZNF182 ZNF354B ZFP14 ZNF223 ZNF793 ZNF180 ZNF85 ZNF567 ZNF334 ZNF225 ZNF783 ZNF714 ZNF816 ZNF708 ZNF2 ZNF799 ZNF675 ZNF135 ZNF780A ZNF383 ZNF90 ZNF707 ZNF101 ZNF440 ZNF485 ZNF487 ZNF695 ZNF765 ZNF662 ZNF479 ZNF417 ZFP69 ZNF543 ZNF610 ZNF846 ZNF133 ZNF77 ZNF432 ZNF550 ZNF627 ZNF616 ZNF320 ZNF525 ZNF534 ZNF782 ZNF468 ZNF445 ZNF786 ZNF480 ZNF12 ZNF263 ZNF19 ZNF273 ZNF267 ZNF528 ZNF302 ZNF561 ZNF136 ZNF222 ZNF141 ZNF28 ZNF418 ZNF84 ZNF506 ZNF283 RBAK ZNF611 ZNF619 ZNF429 ZNF649 ZNF791 ZNF317 ZNF789 ZNF93 ZNF274 ZNF81
Column: pnas.2119415119.sd02.xlsx-PBS-Gln_ZNFs-peaks

Genes (18): ZKSCAN5 ZNF440 ZNF611 ZNF479 ZIM3 ZNF283 ZNF75D ZNF675 ZNF222 ZNF141 ZNF680 ZNF468 ZNF202 ZNF133 ZNF189 ZNF2 ZNF616 ZNF534
Column: pnas.2119415119.sd02.xlsx-PBS-Gly_ZNFs-peaks

Genes (19): ZNF440 ZNF479 ZNF571 ZNF534 ZNF783 ZNF791 ZNF846 ZNF557 ZNF445 ZNF182 ZNF682 ZKSCAN2 ZNF93 ZNF257 ZNF519 ZNF695 ZNF680 ZNF793 ZNF671
Column: pnas.2119415119.sd02.xlsx-PBS-Glu_ZNFs-peaks

Genes (63): ZNF778 ZNF202 ZNF257 ZNF780A ZNF823 ZNF100 ZNF320 ZNF506 ZNF496 ZNF766 ZNF479 ZNF566 ZNF561 ZNF674 ZNF468 ZNF485 ZNF445 ZNF141 ZNF211 ZNF2 ZNF17 ZNF765 ZNF180 ZNF736 ZNF101 ZIM3 ZFP69B ZNF33A ZNF304 ZNF701 ZNF189 ZNF708 ZKSCAN5 ZNF562 ZNF616 ZNF783 ZNF786 ZNF649 ZNF846 ZNF417 ZNF343 ZNF605 ZNF75D ZFP57 ZNF124 ZNF558 ZNF263 ZNF84 ZKSCAN2 ZNF28 ZNF182 ZNF440 ZNF680 ZNF425 ZNF547 ZNF133 ZNF534 ZNF793 ZNF519 ZNF222 ZNF333 ZNF695 ZNF273
Column: pnas.2119415119.sd02.xlsx-PBS-Pro_ZNFs-peaks

Genes (11): ZNF519 ZNF425 ZNF782 ZNF257 ZNF189 ZNF736 ZNF445 ZNF383 ZNF486 ZNF324 ZNF479
Column: pnas.2119415119.sd02.xlsx-PBS-Arg_ZNFs-peaks

Paper: PMC8931336
